Paper: PMC5732823
Source: Rummagene, which extracts columns of genes from supplementary tables. Genes are given as human symbols even where the study used another organism, and not in the table's order.

Column: oncotarget-08-104508.nxml--Gene
Caption: mix (SYBR Premix Ex Taq II; Takara Bio Inc.), 0.4 μL primer pairs (Table **5**)  Primer pairs of different genesACAA1REVERSEACOX1COL1A1COL1A2COL4A1COL5A2COL12A1CPT2ETHE1HMGCS2SPARCSQRDLTSTGAPDH
Genes (14): TST, COL1A2, SPARC, ETHE1, COL4A1, ACAA1, HMGCS2, COL12A1, CPT2, COL5A2, ACOX1, SQOR, COL1A1, GAPDH
